Gene lists read by software from the paper's tables and supplementary files (Rummagene). Names were converted to human gene symbols, whatever the organism studied; row order is not kept.

Genes (10): LRRC4B TSPAN18 KIF5A PSG5 SMOC1 SIM2 DMKN MYD88 CBS ARMCX2
Column: 12974_2023_Article_2766.nxml--Symbol; 12974_2023_Article_2766.nxml--Ensembl_Gene_ID
Caption: as up-regulated or down-regulated, respectively (Fig. 5G). As shown in Fig. 5H, there were **1**  Gene profiling of MS4A7-s OE HMC3 cellsENSG00000160200ENSG00000131409ENSG00000161249ENSG00000198732ENSG00000155980ENSG00000159263ENSG00000172936ENSG00000204941ENSG00000184867ENSG00000157570

Genes (11): ITGAM DMKN GAPDH ARG1 IL1B MYD88 TGFB1 IL6 MS4A7 CD163 MRC1
Column: 12974_2023_2766_MOESM3_ESM.xls-Sheet1-Table_S2_Primer_pairs_used_in_this_study
Caption: Total RNA was extracted from HMC**3**  Additional file 3. Primer pairs used in this study

Paper: PMC10031966
